Paper: PMC11654078
Gene lists read by software from the paper's tables and supplementary files (Rummagene). Names were converted to human gene symbols, whatever the organism studied; row order is not kept.

Column: 12864_2024_Article_11122.nxml-Table_1-D3
Genes (20): EEF1A1, RPL10, RPL26, RPL31, RPL34, RPL35, RPL36, RPL37, RPLP1, RPS11, RPS12, RPS17, RPS19, RPS20, RPS26, RPS27, RPS27A, RPS28, RPS8, TPT1

Column: 12864_2024_Article_11122.nxml-Table_1-Y1
Genes (20): EEF1A1, FTH1, RPL26, RPL31, RPL35, RPL36, RPL37, RPLP1, RPS11, RPS12, RPS19, RPS20, RPS26, RPS27, RPS27A, RPS28, RPS29, RPS8, TMSB10, TPT1

Column: 12864_2024_Article_11122.nxml-Table_1-Unnamed_4
Genes (20): EEF1A1, FTH1, HSD3B1, MSMB, RPL10, RPL31, RPL35, RPL36, RPL37, RPLP1, RPLP2, RPS12, RPS19, RPS20, RPS26, RPS27, RPS28, TIMP1, TMSB10, TPT1

Column: 12864_2024_Article_11122.nxml-Table_1-Unnamed_6
Genes (20): EEF1A1, FTH1, RLN2, RPL34, RPL35, RPL36, RPL37, RPLP1, RPS11, RPS12, RPS19, RPS20, RPS26, RPS27, RPS27A, RPS28, RPS8, TMSB10, TMSB4X, TPT1
